Paper: PMC9917434
Source: Rummagene, which extracts columns of genes from supplementary tables. Genes are given as human symbols even where the study used another organism, and not in the table's order.

Column: elife-83133-data1.xlsx-Sheet1-Name
Caption: Source data provides accession numbers for the HCR probes used in this study
Genes (26): ASCL1 BMP2 BMP7 DBX1 DLL1 ELAVL4 EMX2 FGF10 FOXA2 FOXG1 FST HES5 ID1 ID2 ID4 ISL1 NKX2-1 NKX2-2 NR5A1 ONECUT1 PAX6 POMC RAX SHH SIX6 TBX2
